Gene lists read by software from the paper's tables and supplementary files (Rummagene). Names were converted to human gene symbols, whatever the organism studied; row order is not kept.

Genes (6): KLF2, SLC7A11, MAP1LC3B, TFCP2, SOX7, GAPDH
Column: 13062_2026_909_MOESM2_ESM.docx-1-Primer_names

Genes (79): APOC3, CXCL8, TMEM200A, P2RX4, LRP10, PBK, NSUN5, LY6K, SOX7, LPXN, MAPT, TAX1BP1, CLMP, EFHD2, CD40, CHMP7, TENM2, ARHGEF10, EFCC1, PIP4K2C, IL13RA2, COL6A3, RAET1E, ABHD14A, TES, IER3, LRRC58, EHD2, TRIML2, HBA2, PDLIM2, CD82, SLC7A11, TDRD7, RDH13, NEGR1, TSC22D1, ALDH1L1, DCBLD2, CXADR, GZMA, SH2D4A, TIMP3, IKBKB, RHBDF1, LGR4, KYNU, ANGPTL4, CARD8, TMEM156, CD63, HAS3, EIF4EBP1, AMIGO2, PCM1, SLC3A2, WNT5A, TRHDE, TIMP2, NEXN, SLC37A2, SLC18B1, KLF2, TMEM158, HABP2, ARHGEF10L, ALDH1L2, TPBG, SERPINB7, CORO2B, BDH1, TFCP2, STX1B, ZFPM2, ABCA1, PODXL, PGAP6, GC, PLG
Column: 13062_2026_909_MOESM4_ESM.xlsx-Venn_diagrams-86-Gene_Name

Genes (35): TAX1BP1, TMEM200A, ALDH1L2, HBA2, TMEM158, NEGR1, PBK, PIP4K2C, SLC3A2, NSUN5, TES, DCBLD2, CLMP, WNT5A, TIMP3, SH2D4A, TIMP2, PLG, LGR4, CD40, EHD2, CXADR, PODXL, LRRC58, SLC7A11, SOX7, RDH13, TPBG, TRIML2, LPXN, CD63, IL13RA2, COL6A3, AMIGO2, CORO2B
Column: 13062_2026_909_MOESM5_ESM.xlsx-Venn_diagrams-38-Gene_Name

Genes (40): RHBDF1, PBK, TENM2, LPXN, STX1B, EHD2, TFCP2, SORBS3, SLC7A11, GZMA, PLG, RDH13, BDH1, HBA2, ARHGEF10L, SH2D4A, TMEM200A, PODXL, KLF2, LRRC58, SOX7, CXADR, SERPINB7, AMIGO2, CD82, COL6A3, PCM1, ABCB1, EIF4EBP1, KYNU, NEXN, SLC3A2, TIMP3, TRIML2, CD40, ANGPTL4, ZFPM2, SLC37A2, ARHGEF10, TDRD7
Column: 13062_2026_909_MOESM6_ESM.xlsx-Sheet1-Gene_Name

Paper: PMC13679285
